Source: Rummagene, which extracts columns of genes from supplementary tables. Genes are given as human symbols even where the study used another organism, and not in the table's order.

Genes (1276): RFX1, ZNF121, NR2F6, HSF1, SON, OVOL3, RARA, ZNF154, ZNF337, GTF2E2, ZFP42, NFRKB, ZNF518A, NEUROG2, ZNF480, ID2, TRRAP, CRY1, ZNF880, ZNF329, IRF2, ZNF614, ZNF281, ZNF485, ZNF777, ZNF320, ZNF600, TERT, ASH2L, PLRG1, HES5, ZFP64, TP63, ZNF76, ING5, DROSHA, SNAI2, ZNF592, ZBTB8A, ZNF84, ZNF529, ATF7IP, DNMT1, NKX3-1, ZNF555, TBL1XR1, ZIK1, FUS, FOXH1, WIZ, EGFR, ZNF823, ZNF18, PRDM14, LEO1, TBP, ZBTB7A, SRCAP, TEAD2, NR1I2, HNRNPL, NR1H2, HMBOX1, PALB2, ARID2, LMTK3, NEUROD1, BACH2, HINFP, ZNF101, KLF6, MBD4, DEK, ZNF37A, FOXF1, SVIL, CCNT2, ATF6, ZNF558, HECTD1, MEF2D, LDB1, ZNF564, SNAI1, CAMTA1, ZNF16, PRDM2, AR, ZNF626, ZNF254, HSF4, E2F5, ISL2, ZNF157, ZNF467, THAP1, SUPT20H, ZNF574, FOXP3, RING1, HCFC1, THAP11, NR3C2, GTF3C1, CBX2, HOXA9, GTF2A2, ZNF680, ZSCAN23, STAT6, ZMYM3, BCOR, ZNF492, ZNF501, E2F6, PHF2, ZNF789, DKK1, PCGF2, NEUROG3, ZNF596, CGGBP1, SMAD4, ELK3, ZNF407, NFE2, ZNF266, ZNF436, ZNF816, ZNF334, ERCC2, NME2, SFMBT1, ZNF799, RAD51, NSD2, EPOP, DNMT3B, ZNF438, ZNF534, INTS11, SMC3, FOXG1, SP4, MTA2, EHF, SGF29, MEN1, ZNF793, ZBTB10, PTPN11, HAND1, REL, POU3F2, RB1, BATF, ZNF280D, ZNF513, ZNF749, ZNF212, PARP1, DPPA2, NPAT, PGR, POU2F2, OLFM2, ZNF383, ZNF623, ZNF620, ZNF304, ZNF83, CTCFL, GABPA, IRF5, SETX, RELB, HOXC11, MAP2K1, ZNF140, NR4A2, TERF1, NR4A1, RAD21, TBL1X, MSX1, ARRB1, ZNF567, BRCA1, TAF15, SUPT5H, PRPF4, HES7, ZNF554, YBX1, KDM4B, ZNF74, HIVEP1, CTBP1, ERCC6, TCF7L1, POLR3D, STAT3, LHX6, ELF5, USP7, BCL3, MLLT3, NOTCH1, FOXK2, TCFL5, ZNF395, WRNIP1, ZBTB12, ZNF681, EMX1, ZNF479, ZNF280A, ZBTB26, EPAS1, SLC22A2, RARG, SIX4, RCOR1, DIDO1, ZNF33B, HJURP, GLI1, ZNF346, ZNF582, ZFP41, ZNF267, SSRP1, ZNF711, DAXX, PRDM11, BACC1, IGF1R, PAX8, ZNF780A, MYC, DLX4, ELF3, ZNF100, KLF1, DICER1, OSR2, MYB, TAT, PAX2, ZNF124, EGR1, PRDM6, ZNF317, ELF2, NKX2-2, RAG1, TLX1, ZNF335, NCOR2, ZNF552, DOT1L, KMT2A, SMARCA1, CDK2, AEBP2, NFYA, ZNF563, SNAPC4, ZFP1, HOXD13, INO80, HNF1B, GATA3, ZNF354B, KDM2B, UHRF2, POLR3GL, MYCN, PROX1, TCF21, HIC2, HMGA1, ZNF93, BACH1, LMX1B, XBP1, E2F8, HES2, ZNF184, RBBP4, JUND, CEBPB, GLIS3, GATAD1, BCL11B, HDAC3, BARX1, RORA, ZNF441, CBFA2T2, ETS2, KLF4, CDKN1B, SETDB1, SUMO2, HNF4A, RFX7, CD34, TAF3, ZBED1, SMAD1, CENPT, CDK12, MYH11, STAT5B, ZSCAN5A, ETS1, JARID2, MYBL2, TGIF1, BRF2, ZNF782, ZFX, ZNF366, JUNB, TEAD1, RUVBL1, IRX3, ZNF12, GRHL1, ZNF235, ZNF483, TAF1, HOXD4, ZKSCAN1, ZNF784, ZNF674, ZNF669, RXRG, ETV6, ZNF10, TP53, TLE3, EGR3, PCF11, SREBF1, ZNF318, ZBTB48, ZNF613, VDR, ZZZ3, EGLN2, HOXB1, PDX1, CD59, KDM4A, REST, NKX2-8, SFPQ, HNRNPLL, L3MBTL4, ERF, ZNF550, PHF6, ZBTB6, SIRT3, MEIS2, WWTR1, GMEB1, HOXD1, MBD3, SRC, CNOT3, ZFAT, ATF2, ZSCAN2, ZNF169, NCOA1, RFX2, MAF, ZMYND8, ZNF570, TFAP2C, ZNF418, DEAF1, RBPJ, SND1, ZNF597, MTA3, ZNF2, ZNF879, NFIC, THAP4, PTTG1, CHAMP1, ZNF75D, CDX1, ELK4, LYL1, COIL, SIX5, NFE2L3, ZNF223, EED, SCRT1, SIX2, WT1, KLF8, DRAP1, DLX6, ZNF143, E2F7, GLIS1, HP1BP3, GLI4, MECOM, PBX2, HOXB2, GUCY1B1, ZFP69B, ZNF248, TCF12, ZNF362, ZFHX3, TCF7L2, ZNF285, NFKB2, CEBPZ, ZFP37, CASP8AP2, ZNF490, CHD1, TFDP2, TRPS1, CDK7, SIX1, LOXL1, ZNF331, SPIB, ATOH1, BMAL1, KLF9, ZNF41, SOX13, PAX6, SMARCB1, CCR5, MAFK, ZNF776, CBX7, EGR2, ZNF324B, TDRD3, UBE2I, FLI1, HOXA2, EBNA1BP2, SSU72, HOXA13, ZBTB42, NFAT5, AHCTF1, MAML3, DPF2, HOXD9, ZNF34, MBOAT4, PPARD, JUN, CBX3, PKNOX1, HSF2, DR1, OGA, ZNF182, ELF1, ZNF675, BCL6, BTF3, ZNF250, SMARCC2, NRF1, BRD9, KAT7, TFAP4, ZNF527, BMI1, SMC4, PYGO2, GLI3, GTF3A, ZNF92, GFI1B, KLF15, RUNX2, ZNF786, PGBD5, ZNF846, ZFP82, ZNF454, ARID1A, ZXDC, ZNF641, ZNF439, HESX1, ZNF566, MDM2, KLF5, HMG20A, HIC1, NR2C2, ZNF543, ZNF671, POLR2H, CCND2, NKX2-3, HIRA, HOXA10, GPS2, KDM5B, ZNF236, BMAL2, FOXO3, NIPBL, H2AX, ZNF264, TAF7, YY1, DCP1A, INSM2, OTX2, CREB3L1, SMARCA5, PCGF6, ZNF432, CARM1, ZNF792, ZNF202, ZNF350, GATA6, ZNF282, ZNF214, PRDM9, JDP2, IRF4, ZNF805, SP3, ZNF133, ZNF430, ZNF419, IKZF1, FEZF1, ZNF460, ZKSCAN5, EP400, WDHD1, ZNF468, RPA2, ASCL1, CDK8, BTAF1, ZNF611, BHLHE40, ZNF716, HOXB7, ZNF75A, NFIB, SREBF2, ZSCAN31, COPS2, HDAC2, CHD2, PHF8, TFAP2A, PAX5, ZNF584, SNAPC5, CIC, CAVIN1, ZSCAN22, ELL2, NANOG, RPE, H2AZ1, BRD2, RAG2, ZNF25, NUP98, ZNF891, KAT2A, BRD7, ZNF540, CREM, IRF9, BCL11A, EZH1, MED1, MCM5, ZNF302, MYOD1, ZC3H8, ZNF35, FOXJ2, ZNF705G, ZNF138, ARID1B, TP73, HOXA1, KAT8, GTF2F1, SKI, ZNF417, TAL1, KDM3A, HOXA11, FEV, AGO2, KDM6B, ZBTB17, STAT4, DMRT1, ZNF311, NFE2L2, ZNF423, NFYC, H3-3B, CDC5L, HNF4G, DLX1, EBF1, DNMT3A, SOX10, USF1, GTF3C2, NFKB1, KLF16, CEBPD, RELA, ZNF730, DYRK1A, NCAPG2, ATF5, ZNF615, FOXM1, ZNF768, MBD3L2, ZNF136, HDAC8, ZNF519, USF2, ZEB1, PPARGC1A, MYBL1, ZNF257, POLR3G, FOXF2, POLR2M, NFYB, ELK1, LMO2, ZBTB4, APOBEC3B, HIVEP3, ZNF706, ZNF146, ZNF132, ZNF548, SOX11, RLF, RBP2, ZNF837, TBX5, STAT1, IRAK4, ZNF808, ZSCAN16, NFATC4, GATA2, TET3, PRDM12, POLB, ZNF707, CDK9, ZNF71, ORC2, PRDM10, JAZF1, ZBTB2, SNRNP70, ZNF595, ZNF562, CBFB, ZNF283, PRDM1, GCG, SMAD5, E2F1, HMGN3, RUNX1, FANCD2, TBXT, TSHZ1, ZNF502, ZNF783, NONO, ID1, CREB3L2, ZNF19, HOXC9, GCSAM, TGIF2, SOX15, EVX1, GZF1, GTF2I, ZNF384, AHR, KLF7, ZNF394, ZNF449, TERF2, PBX3, ZFP14, MAFG, EBF3, KLF11, ZSCAN29, CLOCK, ZNF90, PSMA7, ZNF22, HEY1, ZNF398, CCNT1, SETD1A, DMRT2, SOX3, GREB1, HOXC6, TBX3, ID4, ZIM3, ZNF649, TRIM25, ZNF875, ERG, IKZF5, ATF4, MITF, TOX4, NCOR1, PRDM4, TSC22D4, NKRF, BAHD1, ZNF484, ZNF17, ZNF85, L3MBTL2, NFIL3, HOXC8, ERCC3, NELFA, ZNF525, HOXA7, HOXC13, CD74, ETV7, ZNF561, ZBTB49, ZNF322, ZNF692, STAG2, SMARCE1, ZBTB39, E2F4, PHF20, KDM5C, OGT, TFEB, ZFP57, ZNF391, NKX2-5, RAC3, ZNF488, NR1H3, ZNF3, LHX5, ZNF425, ETV4, ZBTB16, KDM4C, LEF1, TTF1, CSDE1, IKZF2, PPARA, NFKBIA, H1-5, HOXD11, BBX, ZBTB11, TRAF7, HOXA6, RBBP5, KDM5A, ZNF7, DDX11, ZNF549, CREBL2, POLR3A, FOS, FOXP2, GLIS2, LRWD1, ZNF343, MLLT1, EOMES, DDX21, ARID3B, XRN2, BARX2, MAZ, HOXA5, SRPK1, F2RL1, HBP1, FOXD3, CREB3, MXD3, ADNP, ZNF662, ETV1, GATA4, BHLHE41, ZNF766, ZFP2, ZKSCAN8, ZNF440, ZBTB18, HMGN1, ZFP3, MTF1, ZNF557, PSIP1, CIITA, CENPC, IL1B, PITX3, ZNF496, RUNX1T1, RBAK, AFF1, SMARCA2, SRF, LIN9, ZNF740, ZIM2, CHD3, CSNK2A1, FOXO1, ZNF516, ZNF48, ELF4, KAT2B, ZNF44, NR3C1, SOX2, ZIC2, ZNF189, ZNF581, GATA1, ZNF341, ETV5, ZBTB40, FOXA1, PAX3, HES1, LMNA, FOXQ1, BCAT1, ZC3H11A, ALX4, ASXL1, SP2, LARP7, TFE3, MAP1LC3A, FOXC1, INTS3, NKX2-1, ZNF765, CEBPE, CUX1, NFATC3, ZNF610, HDAC4, SPI1, ZNF573, RBL1, ZNF764, ZNF197, SAP30, NFIA, ZNF81, ZNF292, IRX5, TFDP1, SATB1, FOXR2, ICE2, ING2, ALKBH3, DBP, ZSCAN5B, KMT2D, ZNF486, NR1D1, CDX2, PAF1, MYF6, ZKSCAN2, HDGF, EWSR1, RNF2, SMARCC1, NCAPG, ZNF69, HNF1A, ZNF211, SP7, GLYR1, STAT5A, ZNF585B, PIAS4, ZNF644, DLX2, MXD1, LCOR, ZNF790, ZNF222, ZNF324, DDX20, CBX4, ILK, KMT2B, ZNF333, ZEB2, ZFP28, CTRL, ZNF530, ZNF616, STAT2, BPTF, SMAD2, ZNF274, MYNN, TTF2, NR0B2, ZNF175, STAG1, SOX4, ZNF433, ZNF135, ZNF382, ZNF287, ZNF207, ZBTB1, RUNX3, ZNF714, ZNF512, MYF5, NR2E3, CHAT, FOXK1, UBP1, NR2F1, YBX3, ZNF684, EHMT2, DDX5, ESRRA, POU5F1, PMEL, CBX8, SUMO1, TARDBP, ZNF284, CHD8, ZNF445, ISL1, CBX5, LHX3, LHX4, SOX9, MYOG, BRPF3, ZNF571, ESCO2, ZNF528, KLF13, HEXIM1, TRIM22, ICE1, ZNF639, ZNF687, ZNF354A, ATF1, ZNF701, TEAD4, YAP1, GMEB2, AUTS2, CASZ1, KDM1A, SCML2, TET2, RAX2, ZKSCAN3, KLF17, ZNF300, CALU, TRIM28, ZNF442, HOXA4, MBD2, CBX1, MED12, MZF1, SF1, DDIT3, ZNF273, MAFB, FOSL2, ZNF217, GRHL3, ARNT, NCOA3, BANF1, CDCA2, ZNF736, ZNF165, ID3, HHEX, PCGF1, ZXDB, WDR5, ZNF8, MCM7, IL1RN, ORC1, HDAC1, PLAG1, MIXL1, SRSF3, HOXB5, DPF1, ZNF429, ZNF785, CHD4, HOXB13, HLF, ZSCAN20, ZNF589, GRHL2, BDP1, PRAME, ZMYND11, FOXA2, BRF1, CTBP2, MNT, BANP, NKX6-1, ATRX, JMJD1C, ZBTB7B, AFF4, ZNF181, FOSL1, ZNF664, CAMTA2, OVOL2, GATAD2B, MEF2B, LMO1, ATF3, NEUROD2, NR2F2, ZNF770, KLF3, TRIM24, ELL, BRD4, ZNF260, TOP2B, ZNF45, ZNF800, NBN, TBX21, CBFA2T3, HAP1, ADNP2, CREBBP, PATZ1, ZNF506, SMN1, NFATC1, ZNF585A, IRX2, UBTF, HLTF, ZNF667, FOXD2, ZNF205, KLF10, SMC1A, DUX4, ZNF587, MRE11, TOP1, NHLH1, MSC, RXRA, RFX5, RBL2, BRD3, CBX6, SCRT2, EZH2, E2F2, ZNF24, ATF7, EPO, EMSY, PPARG, CEBPG, ZNF586, POU2F1, CREB3L4, SALL4, MAPK1, ZNF180, SNAPC1, PBX1, PRKDC, NR5A2, SUZ12, BATF3, ZFP69, ZNF737, ZNF580, CHD7, HOXB8, CTNNB1, FOXO4, ASH1L, AGO1, ZNF225, TIAM1, RBCK1, IRF3, ZNF134, SP1, MEIS3, SMARCA4, RYBP, ASCL2, XRCC4, MIER1, ZNF682, ARNT2, ZMIZ1, SPIN1, TFCP2, TFAM, ZNF33A, ZNF263, JMJD6, ZNF547, KDM1B, BCLAF1, IRAK1, HOXB4, ZNF778, ZNF774, OTX1, CEBPA, MECP2, ZNF30, HDAC6, FOXP1, ZNF695, GLI2, GTF2B, ZBTB14, PIAS1, KLF12, ZBED4, SRPK2, ZNF750, HOXB6, ZNF605, LHX2, IRF8, HEYL, MBTD1, MAFF, ZNF708, CHRM2, KAT5, ARID3A, SPDEF, ZNF618, VEZF1, ZNF239, MEIS1, KCMF1, LMNB1, ZNF431, MCM3, ZNF410, BARHL1, BRD1, ZNF860, ZNF141, MAX, ZNF654, USP49, ZNF354C, RPA1, H3-3A, SP140, POLR2B, CDK6, PITX1, GAPDH, MEF2A, CHD5, TCF7, HES4, MEOX2, CTCF, ZNF627, HIF1A, ZNF224, ZFP90, EPC1, FERD3L, TCF4, NFE2L1, REPIN1, IRF1, ZNF619, SIN3A, PML, ZNF791, ESR1, ZNF114, E2F3, ZNF697, MEF2C, PCGF5, TOE1, MSX2, SNAPC2, ZNF414, NELFE, ZBTB33, SMAD3, SIRT6, ZNF565, CREB1, ZNF28, ZNF26, MXI1
Column: Table_1.xlsx-Sheet1-Exported_data
Caption: both transcription factors HIF1A and HIF2A (EPAS1) were upregulated in the hypoxia group ( **Supplementary Table S1**)  The expression rank of transcription factors in tumor cells under hypoxia condition identified by LISA  Click here for additional data file

Genes (66): GBE1, DNAJB9, TCIM, IGFBP7, XPOT, CHI3L1, NRN1, ERO1A, PPP1R15A, ATF3, RPL21, CA9, NPC2, SERTAD1, GJA1, CLIC4, GFPT2, SLC2A3, GDF15, MT2A, BNIP3, EPAS1, NAMPT, TRIB3, APOE, TAGLN2, TRAM1, S100A16, HSPA5, TUBA1C, VIM, ENO2, FTL, EMP3, GOLT1B, EMP1, SLC2A1, EGLN3, CLIC1, INSIG2, ANXA1, LGALS3, IFITM3, PFKP, UFM1, MGP, BNIP3L, ADM, PRDX6, TNFRSF1A, SERPING1, HSPA9, C1R, S100A11, S100A10, AKAP12, DDIT3, SERPINA3, LGALS1, A2M, NNMT, MT1E, C3, MT1X, PGK1, PLP2
Column: Table_3.xlsx-Bulk_GBM_DifferentialMethylatio-UCSC_RefGene_Name
Caption: find any obvious methylation pattern of mesenchymal markers in methylation data from TCGA ( **Supplementary Table S3**)  Differentially methylation condition nearby MES-like signature genes between different hypoxia groups, hypoxia v.s. normoxia  Click here for additional data file

Paper: PMC8694101
